Paper: PMC8203203
Source: Rummagene, which extracts columns of genes from supplementary tables. Genes are given as human symbols even where the study used another organism, and not in the table's order.

Column: fcell-09-670854.nxml--Ref_Gene
Caption: IDH and ATRX mutation status, 1p/19q status, and treatment conditions are summarized in Supplementary **Table 1**  The 8 prognosis-associated DNA methylation sites to construct the epigenetic signatureSPON2NCAPGIFI44S100A2COL22A1CD200R1IFNGR2DERL3
Genes (8): CD200R1, COL22A1, DERL3, IFI44, IFNGR2, NCAPG, S100A2, SPON2
